Paper: PMC12445023
Source: Rummagene, which extracts columns of genes from supplementary tables. Genes are given as human symbols even where the study used another organism, and not in the table's order.

Column: 13046_2025_3535_MOESM1_ESM.xlsx-Table_S4-Unnamed_0
Genes (11): PTK2, DNMBP, AKT1, NUP133, NUP160, NUP205, MTOR, GAPDH, NUP155, ACTN1, ALK
